Paper: PMC12838415
Gene lists read by software from the paper's tables and supplementary files (Rummagene). Names were converted to human gene symbols, whatever the organism studied; row order is not kept.

Column: 13059_2025_3922_MOESM1_ESM.xlsx-Supplementary_Table_S3-Unnamed_3
Genes (2118): HSPD1, FAP, RDH13, MIF, CLEC4G, REV3L, PDK2, PANK3, PAK3, UGT3A2, UGT2B4, PDE6G, GPX4, LTA4H, ACP6, RARS1, GARS1, ALDOC, CEPT1, PAOX, PLA2G10, UBE2U, MTHFD1L, NCAM1, ELOVL2, CD160, CXCL11, SDHB, CNTN1, UGT2A3, SLC6A4, GABRG1, FCN3, CAT, ATP5PD, POLI, SMURF2, UBE2Z, ATP2A1, S100A12, PTPN6, LCT, GALNT8, SIGLEC6, CERS1, MT-ND6, NQO1, CD93, TGFBI, PGAM2, TIMP1, NUDT5, ADPRM, FAR1, FAM3C, GBA3, CTSC, IL1R2, CDON, ARSL, AASDHPPT, EFNA4, RPIA, FMO2, NAA50, CYP24A1, ADCY7, MCAT, LIFR, ACADVL, APRT, SLC2A8, MT-ND4L, PANK4, GUK1, UBE2D1, NDUFA2, PRTN3, BAAT, FCGR2B, PLA2G15, EPHB6, SLC22A3, ABL2, PGLS, METAP2, POLB, DNMT3A, GNPAT, TPP1, CTSD, AGPAT2, COQ2, IPMK, C2, HRH2, CNTN4, PRL, HYAL1, AKR1C4, LEP, AKR1C3, DLST, NT5C1A, TGDS, LAP3, EPHA10, EGFR, GALNT17, GALK2, LILRB4, FAM20B, POLD2, IL2RA, SLCO2A1, PDE7A, TMLHE, PPIA, SPOCK1, POLR1B, AKR1C2, KDR, PIK3C3, VTN, UGT1A9, AS3MT, DCXR, CHST15, IMPA1, DRD5, AIMP1, ADRB2, GM2A, ALDH1A3, HAO1, GMDS, PDE3B, SULT1A3, HIBADH, MMP7, CBLC, AKR1D1, SLC2A6, ADCY4, NOTCH1, SLC10A2, GSTZ1, SLC1A4, CXCL13, CKM, ACSL4, PDCD1LG2, HTR7, SLC29A2, NID1, DCTN2, PLA2G5, GSTA1, HSD17B14, PDGFRB, FRZB, ABCC5, EPHA3, MT-ND5, SIGLEC7, ACSF3, THBS2, CD48, SLC7A9, GSTT2B, CYP2D6, CCL23, IDO1, GPD1, S100A9, NMRK2, RRM1, BOC, CGA, ABCC11, PDSS2, DDO, IGFBP3, ICMT, COASY, SULT1E1, AASS, B4GALNT1, BCL2A1, CSF1R, STK17B, GP1BA, ALOX15B, ALG2, PNMT, TNF, GMPR, LGALS9, SLCO1B1, IDH3A, ACSM3, POLR3G, GAD2, STIP1, CSAD, SRD5A2, PIGP, LHPP, TLR2, PA2G4, ITPK1, RBKS, DOLPP1, ACER1, UBE2D4, LPCAT4, MGST2, AHCYL1, IDO2, HDAC8, CCL19, RETN, CYP3A4, SERPINA3, TRDMT1, GRK1, HTRA2, NME7, SLC27A1, CYP11A1, CXCL3, NT5M, MTHFR, IL10RA, CACNA1S, GALNT10, SERPINA9, SRC, ATP5F1C, PHYH, PFKP, IFNGR1, PPP5C, NPL, NME5, MARS2, CD209, TRIM11, UROC1, RNGTT, DTYMK, ABCC4, CD200, CYP3A5, GMPS, MATN2, NDUFA12, LPCAT2, ME3, ATP6V1A, MTHFD2L, GRIN3A, ENO1, TFPI, FAXDC2, PDE6C, GABRG2, PECR, DKKL1, GGPS1, CYP4F3, P4HA3, CHKB, CYP27B1, GABRB1, FOLR2, CYP2U1, ENTPD1, ADI1, GNS, POLR3B, AGER, PIGH, CA4, DECR1, NT5E, SLC1A6, ACAD9, G6PD, PTPN1, CDO1, HGD, GGT1, ALDH5A1, PSPH, F5, CYCS, CLEC1B, JAK2, SFRP1, ME1, FSTL3, ACSL3, ADRA2A, CYP2J2, CD47, YARS1, PECAM1, NMNAT1, CYP51A1, MYO9B, IL13RA1, ADGRE2, PRODH, DLL1, CXCL5, DGUOK, CYP1A1, SULT1A1, MAPKAPK2, HS6ST1, NDUFAB1, NDUFA6, DGAT2L6, SLC22A6, ETFA, OGDHL, MECR, ABCB11, SLC7A11, SETMAR, LY9, SELP, GALNT2, GLTP, SDHA, CD109, OPRD1, SIAE, CYP2C8, FBP1, B4GALT5, RGN, DECR2, ALAS1, DPYD, DHCR24, STUB1, POLR2L, SDR42E1, CNDP1, UBE2E3, FARSA, PITPNM3, B4GALT7, LDHA, CYP4F22, ATP8B1, ACOT4, IL5, GPD1L, HSD3B2, ATP7B, GRIK2, PPA1, HTATIP2, EGF, GFRA2, ACACB, GRK3, BBOX1, HSD17B2, LAYN, GPX5, ATP6V0D1, GZMB, TRIM5, PEBP1, TGFBR3, AZIN2, POLR2C, TFF1, CALM3, TEC, MGLL, ACE, GCH1, CTPS2, HMBS, HSD17B12, IL17RB, CD83, ADSS2, ESR2, PPIB, EDA2R, REN, CHPT1, NAT1, GPT2, B4GALT6, POLE2, LIG1, CAD, GALNT5, SETD2, UMPS, CRLS1, NPPB, SLC6A18, APOA1, HMGCR, CCNB1, OXSM, FMO3, SDHD, CHRM4, AHCY, TEK, IFNL1, NDUFS3, LARS1, GLUL, AOC2, CYP4A22, ASPG, IFNGR2, UBE2G2, TNFRSF9, CYB5R4, FGR, MTHFS, CXCL12, B3GALT6, MOG, ENTPD5, PCSK7, AREG, SLC1A2, POLR3E, ARSB, SLC27A5, SLC1A3, PI3, ESAM, ADH1C, GABRD, DPM1, CXCL8, CYP3A7, POLR3GL, GSTA2, ATP8B2, GSS, ADRB1, CCL3, ACOX1, BDH1, PTGER1, PCYT2, LBP, SPP1, CYP2E1, IGF1R, APCS, MAN1A2, HTR3A, HK3, CYP4F2, PDGFA, PEPD, IGFBP6, PLA2G2A, SERPIND1, DCTPP1, ESD, CSK, NADSYN1, ACSM4, AK1, VEGFA, PDIA5, RARRES2, HSD17B8, CD4, IL10RB, TDO2, ATP11C, GALNT6, GLA, NAT2, HAT1, CCL2, FLRT2, IFNG, FYN, B3GNT2, CCL17, AGXT, PCOLCE, NDUFS5, PNPO, CDH3, ACSL5, SULT2A1, PPARG, PANK1, CRYL1, ATP6V0D2, SLC6A19, ACSS1, AKT3, MTHFD1, TARS1, PIGC, GRK7, DGKZ, GRN, ADRA1D, SATL1, CCL5, KIF23, CYP2R1, FABP5, PLA2G4A, FLAD1, SGSH, GABRA4, CTBP1, CTSL, CARS1, IDNK, ADCY10, CX3CL1, SC5D, FLT3, GUCY1B1, NDUFA9, GUSB, NDUFS1, UGT1A4, SET, TNFSF11, XYLB, TIGAR, ALDOB, HAGH, CYP2C9, LAMP3, HSPB1, SMPD4, DRD2, ATP5PF, GPAT2, BPNT2, SHPK, KLK11, AMPD2, ACAD10, PTEN, AOC1, PKLR, GALNT12, ATP6V1B1, PFKM, AK8, HSD17B7, PPIE, SLC6A3, ESM1, NME6, KRT18, SPHK1, ACOX2, AK3, GRIN2C, DLAT, NBL1, CACNA2D1, WWP1, PAPSS1, CS, DDC, CMPK2, PLD6, GRK2, CNP, TNFRSF10A, GLS2, KMT5C, SLC6A2, ICOSLG, ADCY1, GLYATL2, ACAD11, PLPP2, SLC38A3, LHB, CPB2, LYN, UGT2B11, ICAM5, GOT2, PLTP, SOAT1, BCAT2, ARSA, CD27, TUBB, NAT10, SLC3A1, PLA2G1B, ATP6V1B2, ATP6AP1, HEXB, MPST, SPR, PDIA3, GABBR1, ABCC2, TXNRD2, APOE, UBA2, CHAT, VEGFC, NAMPT, ATP5F1B, SLC6A9, POLR3K, NAGK, NME2, P2RY12, NXPH1, GBA2, PSME1, CDIPT, ECHS1, PRDX6, PITPNM2, KAT2A, PCYOX1, CDC34, FN1, CHIT1, SDSL, STAT1, UGT1A3, CD84, ARTN, GSTK1, PFKFB2, HOGA1, AGPS, ANG, ACO1, CCL7, FUCA2, UBE2I, CD207, CYP2A13, IMPDH2, FASN, AKR1A1, CYP39A1, WFIKKN1, ANGPT2, RGMB, ETFB, SGPL1, SUCLA2, FMO4, NNMT, PRSS8, SMPDL3A, ACP5, DCBLD2, NDUFS8, VTA1, ATP12A, ALDH3B2, UBA3, DDAH1, CYP21A2, UGT8, NT5C, SLC7A1, PCSK9, UGT2B7, UBE2E2, TAAR1, ATP2A2, PRKAA1, TYR, DKK1, PGM3, UGT2B17, POLR2B, RXRG, GPAM, GBA1, ANPEP, FTCD, ABCC3, NAA10, PRPS1L1, CES1, SLC13A2, AQP10, CYP2F1, NNT, SAE1, RBP4, IDUA, TUT1, CRYZ, UBE2S, NUDT2, NDUFA11, ERCC2, GAA, ATP2B3, MAPK1, SMOC1, IP6K2, CDS2, PDHA1, MMP8, GPX6, KLK14, ENG, NDUFB1, CHST3, CBS, PTGR3, DMGDH, POLR1E, SCP2, HK1, ALDH4A1, SULT1B1, SUCLG2, BGN, ME2, B3GALNT1, MAN1C1, CASP10, GLDC, PGD, CANT1, CASP3, UBE2A, SHBG, PDE4B, POLM, PLA2G2F, P4HB, FPGS, HACL1, PDE1B, CCL22, APOM, MOGAT1, HADHB, ALDH1L1, IL1RAP, SARDH, IL18, POLR1A, LRPAP1, NMRK1, NAA11, MTPAP, ATP6V1E1, HTR2C, CST6, LRIG3, ATP1B3, PAPOLA, SPTLC1, CTSG, CMPK1, SERPINF1, CDH5, ALDH2, MASP1, ADRA1A, AIF1, SHMT1, CD36, CLC, KYNU, GP6, CRP, PYCR1, CCL8, DHODH, DKK3, CD38, GFPT1, UBE2D2, SLC22A1, EPHB4, RARB, PAM, IDE, P4HA1, UGP2, MSMO1, CPT1B, AK2, SOD1, GALNT1, DSC2, TNFSF13B, GCK, GFPT2, NSDHL, UBE2J1, MTRR, KAT5, ATP5PB, SIRT5, ASAH2, SGPP2, AWAT1, SLC2A12, GPX1, PITPNM1, GGT5, TNFRSF6B, CDH1, IL1RN, HK2, DHPS, NAAA, AMPD3, ITGB5, CCL27, GALC, TGFBR2, MT-ND3, SUV39H2, GPD2, ATP2B1, C8B, ANXA3, UBE2G1, CDC37, UBE2N, HPRT1, TALDO1, DHFR, QTRT1, ENTPD4, GLS, TNFRSF11A, MMAB, SLCO1C1, LAMC1, COQ6, GSTA3, GLT6D1, GPHN, ST3GAL4, WARS1, FST, GLRX2, GZMA, MMP1, MTHFD2, GSTM2, PPP1CA, NADK, MAPK3, PRPS2, DUSP3, CST7, CTSO, ACSS3, REG4, RTCA, ATP1A4, CTSZ, AMIGO2, SLC28A2, UGT2B15, GOT1L1, ASH1L, NT5C3B, ADAM8, TUBB1, ALDH3A2, AGXT2, B3GAT3, PYCR2, REG1A, PHKG2, CCL28, AGR2, TSLP, CTSA, LPAR3, CSNK2A1, HAVCR2, POLR2E, RDH10, IGFBP4, ASGR1, NDUFA13, UBE2E1, GLUD1, LIG3, CALCA, PFKFB1, HLCS, DUT, CYP17A1, FTH1, TUT7, PAH, PGM2, NME3, RELT, ALCAM, ADH6, HPGD, GYG1, PLPP4, EPHA1, GCNT3, NMNAT2, GLYAT, MMP17, MAT2A, SOD2, MMP12, KYAT1, BHMT2, CD33, HAS1, CYSLTR1, HDC, MOGAT3, CHKA, ACOT2, UGT1A10, MAPK12, AMDHD2, NTRK3, GHRL, NAPRT, THPO, SDS, SRR, CCL18, NPDC1, HEXD, SEZ6L2, KAT2B, AKR1B1, DUOX2, RNF146, DCN, AK7, G6PC1, AKR1B10, SLAMF7, RETSAT, ACSBG1, ASL, CD274, CYP46A1, C5, POLR2K, B3GAT1, IL4, PRKACA, ATP11A, ADM, IYD, EP300, XCL1, NOS2, LRAT, WARS2, PLG, ATP6V0C, NDUFS6, IGFBP7, PFKFB4, ATP6V1F, IL33R, SLC27A3, GAMT, CCL21, HSPA1A, POLR1H, GCLM, ING1, NEU2, BTN3A2, ITPKC, MAN1A1, PIK3C2A, GSN, TNFRSF8, SPINT1, CROT, EEF2, DNM1, TNFSF12, CTSS, CYP2A6, CDA, GGH, SQLE, CARS2, GSTO2, FCER2, PAPOLG, SMS, GCG, PPA2, AOC3, PRKCZ, NIT2, TKT, DHDDS, CBL, CACNA2D2, AGPAT4, PRODH2, CYP7A1, ETNPPL, AGPAT5, ACOT13, BMP6, AQP3, LTC4S, GUCY2C, ARSD, GK5, TNFRSF21, FLRT1, IL16, UGT2B10, CCDC80, AMPD1, TIE1, HEMK2, OLAH, UBE2R2, RBP2, MAN2A1, PLA2G7, HAS3, NTRK2, SLC18A2, MMP13, PDCD1, IL17F, MIOX, BCAT1, PEMT, DPH5, FGF19, POLR2H, PLOD2, GRHPR, DUOX1, HIBCH, TRIT1, ACAA1, YARS2, ALDH1B1, GPX2, NAA15, PLD1, PGK2, ACSL1, ACOT12, PPP3R1, PRSS2, ALDOA, ATP5F1E, PHOSPHO2, AK9, PFAS, EEF1A2, BTD, DHDH, IARS1, IPPK, ADCY6, EXTL2, PDE4A, SORD, CYP11B2, NT5C3A, PTGER3, AARS1, HTR2B, NDUFB5, PAPPA, NDUFC2, TP53, IDS, OGT, DRD4, ADPRH, ENPP2, ACADM, BCKDHB, NDUFA3, PPARD, PXN, FETUB, OMD, GANC, DCK, HMOX1, ATIC, BCKDHA, ADH1B, FXN, EREG, BDH2, ADRB3, CHST7, SRPK3, PRKCA, EFNB1, F9, ECE1, KMO, POLR3F, ADH5, TPO, MPI, NARS1, CNDP2, SUCLG1, ALDH1L2, EPHX2, GRIN2D, ENTPD8, SHMT2, SRD5A1, GALNT4, OPRM1, HMGCS1, MAN2B1, SERPINE1, CXCL16, NDUFS7, ADA2, GCNT1, CLEC14A, ACOT8, DNAJB1, INSR, TKTL1, ICAM1, LMAN2, SLAMF6, SELE, TAT, CYP8B1, PYCR3, B4GALT2, ADAMTS13, SULT2B1, CYP19A1, UBE2L3, GAD1, CYP4A11, PPY, CHL1, ATP8A1, FUCA1, PPID, NME4, NANP, RGMA, CLEC1A, HKDC1, BSG, YES1, IL4I1, LDHB, HADHA, EPO, SPARC, CCL25, SPTLC2, GOT1, SLC3A2, PDE1C, DBNL, DRD3, POLR3D, CACNA1C, MMP10, MIA, PDPK1, PFKL, AFP, ELOVL1, DGKE, AGPAT1, PIGW, CSTB, ACE2, IL12RB1, ECI1, TPK1, POLR1D, ACADSB, OPLAH, UGCG, SEMA5A, LPCAT1, CLEC7A, ACAT1, RARA, COX10, EIF5A, MAT1A, LGALS4, ADSL, IL15RA, CST5, SERPINF2, ABCC1, ALAS2, LGMN, XDH, SLC13A3, IL34, SLC13A5, ATP7A, PDHA2, PTGES, IL3RA, UGT1A5, ITGA1, UBE2M, ROR1, ATP2C1, CST3, ADCY9, GGACT, TARS2, UGT2B28, DOT1L, FABP9, FGB, TPMT, GALT, MT-CO1, CYP4X1, PTGS2, TFF2, FMO5, CYP4B1, CHRNA10, GDA, IL6ST, AMY2B, AGT, GNPNAT1, PYGM, PDGFB, DHRS2, SERPINC1, PTDSS1, CHSY1, PDHB, ATP6V1D, ALOX15, HSD11B1, ALDH1A1, RFK, DGKB, OTC, ENO3, FCGR3B, EDAR, LGALS3, PDE9A, HSD11B2, PDK4, SPARCL1, PGK1, TXNRD1, FAHD1, PPM1A, AK5, GRIN3B, STS, CHDH, PSPN, TYMP, ANGPT1, CTH, ELOVL6, SARS2, CTSH, LTBR, CDH6, NDUFB11, ALG5, POLR2J, SMPD2, AGRP, FGF2, TNFSF14, ABHD12, CXCL1, PRKAG1, CNTN5, ADRA1B, PGR, POLR1C, ICAM3, GSK3B, HSD3B1, METAP1, CD163, SLC1A1, GPX3, GMPPB, PI4K2A, ALG1, FAM3B, UBA1, CAMK1, PLPP3, ENPP7, GSTM1, ADA, HRH1, PYGB, CHRM1, LRRTM1, LYZ, DPT, DIABLO, GK2, CTSB, FAS, LAMB1, LRP11, PROC, HPGDS, IL6, NPPC, IL1B, GNPDA1, SLC6A15, CYB5R1, TNFRSF14, TPH1, CHRM5, TMX3, ALDH3B1, CACNA1F, TREH, CYP2A7, QRSL1, SIRPB1, AWAT2, ARG2, DLD, IL2, CYP11B1, GC, UCK1, WFIKKN2, AGPAT3, FABP4, CPE, ATP1B2, TKFC, F3, ISYNA1, FGA, STC1, IMPDH1, PMM1, SLC22A4, PDGFRA, TM7SF2, LILRB2, DPP4, FABP2, LCN2, CD1E, CPT1A, BST1, AQP7, TYMS, BLM, SEPHS2, SLC27A4, LTF, MTAP, PLXNB2, ART5, CHPF, NDUFA1, FAH, UPP2, TFF3, TLR4, HIF1AN, SPON1, IL19, ACP3, TXN2, ACAN, FLRT3, MMP9, CDH15, ALDH8A1, HSD17B3, ACO2, DHCR7, CYP4F8, DNMT1, XYLT1, RSPO3, KCNH2, EFL1, ALKBH1, MATN3, SLC28A3, ITGAV, F7, PIK3C2B, ENPP6, PRKAB2, PRMT5, SRD5A3, POLH, PITPNA, TRAF7, IL12B, SOD3, UGT1A7, PDXK, LPO, PDE4C, POR, NTN4, NEU1, SLC27A6, ALPP, SEPHS1, POLR3H, CD200R1, HMGCS2, DKK4, DHRS4, RPS6KA5, CH25H, UBE2B, GALNT7, CYB5R3, ICAM2, BCAM, PIK3CG, CA6, PGGHG, CYP1A2, TIMP3, FABP1, PAICS, CA3, XYLT2, ADRA2C, PGLYRP4, NDUFA7, MDH2, UGT1A1, BAMBI, PDE6H, UGT1A8, GRIN1, GSR, AANAT, MPO, MGAM, CXCL10, TYRO3, GART, KARS1, RET, COMT, HSD17B10, ART1, METTL1, PGAM1, ALDH1A2, FABP12, PDE6B, PIK3CA, LALBA, GMPR2, DHFR2, ALOX12, MSTN, SETD7, OGDH, DGAT2, MAPK9, F10, NID2, ERBB3, FARSB, ACOT7, ADGRG1, PLAU, TTBK1, ALOX5, ASNS, TNFRSF19, EPRS1, ADCY5, PPP3CA, NCR1, RAC1, AASDH, WIF1, AK4, UCK2, CNTN2, BLVRB, PCK2, PRKAA2, PPT2, ENO2, FDPS, ADAMTS15, GSTP1, ECI2, ERBB4, S100A4, GABRA6, UBE2K, TNFRSF4, SMPD1, EPX, FPGT, CMAS, PIKFYVE, ACSM2A, ADCY2, GABRR1, CBR4, SLC27A2, NAGLU, SLC16A1, ACOT1, CLEC11A, ST8SIA1, ACADS, PGLYRP3, ALB, MET, FGF23, ATP6V1E2, CHRNA2, GFUS, ALDH6A1, ALPI, L1CAM, PDSS1, GCAT, CYBRD1, ALG11, ATP4B, UBA7, TNFRSF12A, TST, HTR1F, IMPA2, POLK, KMT2A, KLRD1, AKR1C1, HSD17B6, ACADL, GALE, OSM, ATRX, PHOSPHO1, PCCB, LIPA, GYS1, PDE1A, ACY3, APOH, MAT2B, PRDX1, EHHADH, PYGL, GAPDHS, APP, CYP27A1, ATP2B4, MINPP1, CARNS1, PRUNE1, UBE2D3, LPCAT3, LPL, DBH, CYP2C19, HNMT, HINT1, PAPOLB, PLA2G2D, FAAH, HSD17B11, GLB1L, CHFR, MTMR2, GANAB, KLK8, SIRT6, QDPR, CYP3A43, IL18BP, MMP3, UCKL1, ACOT9, FAR2, ACAA2, DHRS4L2, SH2D1A, PDE10A, FH, UAP1, MAN1B1, PDE6A, CKB, ATP5MC3, LAMA1, LRRK1, UGT1A6, PRSS1, GRIN2A, AR, ENPP1, GNE, GCSH, CHRDL1, FABP6, RPE, ALPG, CRAT, SEPSECS, PDE5A, CD55, CFTR, MDH1B, GPC5, GALM, GSTA5, CA2, ACAD8, PON3, NT5C2, BMP1, FECH, NAGA, BLVRA, HTR1A, CD1C, PDXP, MVD, CBR1, PNP, CA14, CCL11, SLC22A7, PIK3R1, TTL, SMOX, NUDT11, PDE8A, GALK1, ADHFE1, SLC26A6, HTR1B, NSFL1C, ABCG2, GATM, MCCC2, THBS4, IGF2R, ENTPD3, LUM, TPH2, PLA2G2E, ACSBG2, ODC1, ACACA, CSNK2A2, NDOR1, UGDH, RIMKLA, CAMKK1, SIGLEC1, POLR2F, COQ7, TK2, F13A1, SULT1C4, SLC7A5, DAO, TSHB, ABL1, HACL2, RPS27A, PIK3CD, RASA1, ST3GAL1, CXCL9, GLB1, MAN2B2, MFGE8, CPT2, POLR2G, ATP1A3, AGMAT, ATP1A2, ABCB6, DIO3, APOB, AMACR, CYP7B1, NPR1, CA7, IDH3G, TXNRD3, ROCK1, SLC16A10, POLR2I, GNPDA2, EPHA2, RTN4R, CA1, IL36R, SERPING1, ARG1, PCYT1B, DCTD, PAPSS2, CYP2S1, NSD1, PAFAH1B2, MARS1, COQ5, TNFRSF11B, ADCY8, CYP4F11, LY96, ATP5PO, PLOD3, GLYATL1, GNMT, PDE8B, ACP4, CHRM3, NARS2, BHMT, ACY1, CCL15, MDK, CHI3L1, MICAL2, CMTR1, RIMKLB, MT-ND1, GSTO1, QARS1, LDHAL6A, ST6GAL1, ADPGK, CD59, POLQ, GDPD2, UGT2A1, ASS1, UPRT, HADH, ST3GAL5, ALDH3A1, ATP1A1, GSTM5, GALNT3, LTA, NPC1, LCLAT1, ACAT2, CHSY3, BCHE, CYP2B6, DNMT3L, GBGT1, NDUFS2, XPNPEP1, HSP90AA1, ADCY3, CPM, CA13, CYP2C18, PLD2, KYAT3, LRP1, SLC2A10, PCCA, RRM2, MB, PCK1, PRSS27, GPI, MAOB, HPD, RXRA, ENTPD6, POLR2D, SLC7A2, G6PC2, BPNT1, GUCY1A1, IL18R1, D2HGDH, FCN2, NTPCR, CCL14, EHMT1, GAPDH, POLR3A, PNPLA6, TUT4, CYP1B1, SOAT2, KLK13, ENTPD2, DBT, AACS, A2M, POLR2A, PRKCI, TNNI3, SPINT2, CSF3, C3, ATP4A, SCARF1, GUCY2D, UPP1, ACSM5, AOX1, SLCO4A1, SLC25A20, ACSS2, OLR1, TNFRSF13C, VSIG4, FMO1, GPNMB, ITGB1, NPR2, LDHAL6B, SI, TF, PIGA, CAPG, FXYD2, KIT, DGAT1, UBA6, PLAUR, NT5C1B, RRM2B, MTR, KAT8, CSF1, CERS5, CCL16, PDE4D, SELENOI, BCO1, SAT2, CXCL6, SLC46A1, ART4, CD300LG, KMT5B, SIRT2, CHST12, ABAT, FGF21, TUFM, SUMF2, NOS3, COL18A1, ACSL6, ALDH18A1, INPPL1, NDUFB7, HARS1, MMP2, GDF2, HMGCLL1, SOST, NDUFB2, ART3, ACSF2, P4HA2, SPTLC3, SAT1, GUCY1A2, ATP1B4, SPINK1, MT-ND2, POLRMT, GPX7, FURIN, NAGS, PDE2A, CFC1, PSAT1, B3GNT5, FDFT1, CDNF, TOP2A, MCCC1, PDE3A, GALNT14, GLUD2, FBP2, ATP8B4, AADAT, EGLN1, SLC7A8, PDF, ADH4, NRP1, BID, GPAT4, TK1, SEMA3F, BCAN, PHGDH, CACNA1D, IGFBP1, PGM2L1, POLE4, CPS1, CDK2, UAP1L1, GABRB2, CLMP, CTPS1, CBR3, CA9, KDSR, CTSF, AGA, CTSV, B4GALNT3, QPCT, DNMT3B, PLAT, PPCS, ATP11B, ATP10A, SLC22A2, IGFBP2, SCLY, NME1, AICDA, TH, AHCYL2, TPT1, DARS1, ALDH9A1, DPYS, ACOX3, MDH1, TNFRSF1B, LIPE, NANS, GALNS, HAO2, LRTOMT, ASPA, AKR7A2, MICAL3, POLE, INMT, COQ3, ADSS1, ASMT, GAL3ST1, SLC6A5, GFRA3, PPIF, ANGPTL4, MAP2K1, LGALS1, QTGAL, PTK2, EFEMP1, SDHC, PIPOX, SIRT1, EFNA3, RDH5, GGT7, POLL, PTN, GDF15, GGT6, IDH1, HSD17B1, ALDH7A1, AZU1, CLEC6A, RDH14, POLR3C, CD300C, NDUFV1, GSTM3, ROBO2, NOS1, CFH, UBE2L6, NDUFV2, SERPINA7, HSD3B7, GCNT4, SLAMF8, PGS1, RUVBL2, ACHE, GABRE, ACSM2B, ATP5F1D, L2HGDH, KAT6A, AFMID, CYP4Z1, FABP3, HMOX2, ITPA, MOGAT2, UGT3A1, GUCY2F, MVK, AQP9, ITPKA, ISLR2, PRKCQ, GPT, PTGS1, SRM, MAOA, MOCS1, ATP6V0A2, ASPH, PRKCB, LAG3, ENPP3, PANK2, C8A, KL, PRPS1, F2, QPRT, HMGCL, HAS2, ACSM1, ACLY, GABRR2, TNC, PDE11A, LIAS, NDUFB4, TMPRSS15, AKR1B15, CES2, ADH7, SLC22A5, DGKI, FLT4, ATP2A3, HSD17B4, TXN, PDHX, MMUT, IDH2, B4GALT1, GYS2, COLEC12, ADH1A, ETFDH, VCAM1, PDE7B, TKTL2, FGG, IL1R1, TNFRSF1A

Column: 13059_2025_3922_MOESM1_ESM.xlsx-Supplementary_Table_S6C-Supplementary_Table_S6C_The_differential_protein_analysis_result_between_outpatient_and_control_groups; 13059_2025_3922_MOESM1_ESM.xlsx-Supplementary_Table_S6D-Supplementary_Table_S6D_The_differential_protein_analysis_result_between_severe_critical_patient_and_control_groups
Genes (1421): CDON, CRTAC1, CEP85, ARSB, ENTPD6, ITGB1BP2, FOXO3, RTN4R, NRTN, PPY, CRHBP, MMP10, GSTP1, TACSTD2, TFF3, UMOD, MRPL46, EFNA1, SERPINA11, SPRY2, CLEC5A, SERPINB5, CLSTN2, PDCD1LG2, LTA, NFATC1, ITGB2, VEGFA, SCG2, GHRL, CXCL6, CD40LG, CNTN5, ENPP7, GPR37, PTS, TIA1, CCL7, FOLR1, STX8, SPON2, NGF, CA6, BCAM, ARTN, RIGI, CD200R1, COL6A3, DSG2, TEK, FHIT, TPMT, TIMP4, PEBP1, IL10RB, IDI2, AIF1, LAMA4, ALPP, NUDT2, FCER2, TJAP1, LAIR2, CNTNAP2, SUSD1, EGF, VSIG4, POLR2F, PRTN3, PVALB, CDH2, CLEC1A, KLK12, RET, PRKCQ, IL1RN, TYMP, ERP44, CD99, REG3A, NME3, TNFSF14, DDR1, TFPI2, DCTN1, ISLR2, DUSP3, JUN, HBQ1, LTA4H, PMVK, PFDN2, MEGF10, TST, AOC3, NCR1, STK11, VEGFC, NUDT5, EZR, DPP4, NUDC, REG1A, LAP3, JAM2, SORCS2, FCGR3B, PLA2G10, TNFSF13, SNCG, LIF, CD46, FMNL1, CLIP2, RASA1, LAMP3, FSTL3, PCDH1, IL1B, MPO, EPHA1, RAB6A, TSPAN1, BGN, FOLR3, FGF19, OSMR, TACC3, PRELP, SFTPA2, IL20RA, MMP3, FXN, ARHGAP25, MGMT, HARS1, LGMN, MZT1, FABP2, SSC5D, CHGB, STX4, SMPD1, FGFBP1, PFKFB2, HK2, TGFA, S100A12, LYAR, CD58, SIGLEC1, TP53INP1, CEACAM5, FAM3B, PDCD5, SLITRK6, MITD1, ECE1, CA14, LAYN, PTPRF, CXCL16, NOTCH1, FIS1, CD160, FADD, CHI3L1, USP8, CCDC80, CD302, ADGRE5, TPSAB1, MILR1, ERBIN, ANG, FST, PTN, CDHR1, CA11, INPPL1, IFNG, CD69, TRIM21, BTC, ATOX1, BACH1, CTSB, RASSF2, BST1, DAG1, PAMR1, GPKOW, CPXM1, NELL1, ITGB5, SFRP1, SPINK1, DCBLD2, CD109, CEACAM1, SSC4D, ADA2, CD33, LTBP3, IL5RA, METAP1D, EGFR, FCRL1, TRAF2, ARG1, MEPE, HAVCR2, ADGRG1, BAMBI, NINJ1, PPP1R12A, PRDX1, ADGRB3, TNFSF10, NADK, CD177, CD40, FUCA1, SMAD1, LAT2, CLEC10A, CLEC1B, TNFSF12, AARSD1, DSC2, TNFSF13B, RETN, PLIN1, STX6, MVK, PAEP, CD2AP, CNDP1, ITGAV, TANK, CHEK2, PDGFB, KLRB1, ATP6AP2, RAD23B, SPINT2, CD63, WWP2, LGALS3, TFF2, CCL14, IFNL1, LY9, PDP1, GAS6, AMBN, VTA1, MEGF9, ADAMTS16, CCL20, VPS37A, KLK13, PODXL, IFNGR2, CCN5, LILRB5, FYB1, ATP5PO, HMOX1, PEAR1, CD209, S100A4, SPOCK1, HAGH, PDCD6, BCR, CASP2, S100P, LAG3, SIRT2, CST3, APRT, PON3, ACTN4, PRDX6, CNTN2, TNFRSF10B, IGF1R, MDK, BAX, AMIGO2, CD164, CTSV, MDGA1, CELA3A, CXCL3, SCP2, VCAM1, CCL3, NCLN, GBP4, ADAM15, DUOX2, F3, LTBP2, NPTX1, KRT19, FAP, EPS8L2, SIT1, GRPEL1, RGS8, LEP, KLB, AMY2B, NELL2, BAG6, CCS, COMP, NTRK2, PSRC1, IGFBP1, IGFBP7, PTPN6, GRN, GRK5, IL17RB, OMD, ENO2, ANGPTL7, XCL1, AMY2A, CLEC14A, STK4, LBR, KLK6, AHSP, STAT5B, FLT3, GFRA3, ANXA11, LYPD3, SIGLEC7, EREG, RARRES2, CTSO, IGSF3, FRZB, TP53, CXCL13, TXLNA, TNFAIP8, SUMF2, S100A16, ACP6, ARHGEF12, CCL8, IL2RB, CD70, SDC1, SEMA3F, CERT1, TGFBR2, SCARB2, CTSH, MATN2, NCS1, CDH1, ANXA4, NAAA, BOC, SRPK2, PAG1, EGFL7, C2, AHCY, PIK3IP1, SEMA4D, GCG, ATF2, RNF41, ACTA2, CNST, GLRX, TNC, METAP2, DFFA, COL4A1, IL1RAP, VIM, CEP164, EPHB6, ACVRL1, MME, PROK1, MSLN, HMBS, THBS4, CIAPIN1, HSPB6, RBKS, ISM1, MANF, KIFBP, ESM1, ITGA11, PARK7, RWDD1, GFRA2, MMP12, ARHGAP1, KIT, CREG1, CDHR5, ST6GAL1, VCAN, CTSF, VNN2, LRP11, GPC1, MYOC, PI3, FGR, NID2, SESTD1, MAGED1, LEFTY2, SIAE, LYPD8, PLIN3, COL18A1, ANXA5, CD207, SIGLEC5, TIMP3, EFNA4, PRKRA, JCHAIN, HAVCR1, PKLR, CRX, GPC5, ANGPT1, ACOX1, RGMA, OGFR, ENAH, SPINK4, CRTAM, OSM, PTPRN2, MANSC1, DGKZ, SCRN1, GALNT3, GGT1, GKN1, IGFBP6, AGXT, CD274, HSPA1A, TNF, ELOA, MSMB, COL9A1, RHOC, PSG1, IGFBP3, OGN, ROR1, YES1, SPON1, GLB1, NXPH1, MZB1, PPIB, CD79B, CCL25, DOK2, KLK8, GP2, CRACR2A, CTSC, MFGE8, CHL1, PECAM1, MSRA, UXS1, SMARCA2, KIRREL2, AFP, DDAH1, AKR1C4, SCARF1, MMP7, PRTG, CD38, CCL16, CXCL9, CCL11, NPPB, ALCAM, SERPINA9, KLK11, FETUB, ODAM, CXCL8, AMBP, APLP1, KAZALD1, FMR1, TNFRSF1B, CETN2, HYAL1, PAPPA, LHPP, ANGPTL2, MARCO, PSMA1, LGALS1, CTRB1, SMAD5, DBNL, IL17A, LGALS4, NRP1, PM20D1, THOP1, TNFRSF8, HCLS1, PTEN, WIF1, DPEP1, DKK1, TNFRSF11B, CST5, IL7, NUB1, THBS2, TLR3, RABEPK, PRSS27, NBL1, CCL24, CALCOCO1, VSTM2L, SFTPA1, FLRT2, ACY1, DPEP2, SKAP1, MEP1B, CST6, GLT8D2, SORT1, TRIAP1, PILRA, UBAC1, KITLG, CEBPB, PQBP1, DNMBP, SIGLEC9, LPO, KLK4, KIR3DL1, CHRDL2, CDKN2D, CD300C, SLAMF1, GALNT10, OBP2B, TNNI3, GLO1, CRISP2, AGRN, CGREF1, SMOC1, CD84, FXYD5, CDC27, CRLF1, CCL5, CCL15, TNFRSF10A, GGA1, LACTB2, MGLL, BRK1, XRCC4, BAIAP2, GOPC, MIA, PRKAR1A, LILRA2, ITM2A, FLT1, STIP1, FLT4, HGS, SETMAR, CD5, PLAUR, EIF4G1, DPT, TNR, CALB2, GHRHR, CXCL1, ITGA6, OXT, GSTA3, F11R, SLIT2, ANGPTL3, RRM2, TNFRSF1A, CLTA, NOS1, PDCD1, RNASE3, QPCT, PLA2G2A, SKAP2, FCAR, APP, METAP1, ILKAP, VSTM1, GDNF, WFDC12, TIGAR, PSME2, PRTFDC1, TGFBR3, RNASET2, DCTN6, PROC, HS3ST3B1, DAB2, AMFR, SERPINA12, PDLIM7, IRAK1, BPIFB1, NPPC, NT5E, CD59, SPARC, SERPINB8, VASH1, IL6R, SRC, MUC13, CLEC7A, CCN1, DLL1, CRADD, CHIT1, RARRES1, PLAT, ALDH3A1, IL2, CDH15, TGFBI, TNFRSF11A, CD163, ADGRE2, ALDH1A1, CD74, FCRL3, WFDC2, SCGN, IL33R, MAP3K5, KLK14, TBCC, BIRC2, MATN3, ROBO2, TXNDC5, LPCAT2, NSFL1C, ITGB1, GFOD2, TNFRSF14, CAMKK1, IL17RA, THPO, BCL2L11, CKAP4, ERBB3, HLA-DRA, GZMB, LAT, PSMG3, DAPP1, IL32, CD4, DNAJB1, SUGT1, NOMO1, TPT1, KYAT1, PLPBP, MPI, RABGAP1L, PAM, PIK3AP1, TPP1, MAEA, BCAN, HNRNPK, IL19, IL12RB1, PNPT1, MTPN, C1QTNF1, FKBP4, FEN1, OLR1, IL17D, TNFRSF9, CEP43, CXCL5, CDNF, ICAM5, IL1R2, FOLR2, CRH, GDF15, APBB1IP, PSIP1, BAG3, PNLIPRP2, TFF1, LAMP2, C1QA, CASP1, MAVS, ADAMTS13, TIMD4, CLEC4A, ADAMTS15, ZBTB16, AKR1B1, ESAM, COL1A1, CLSTN1, CDCP1, OMG, SFTPD, GH2, SOD1, PRL, PADI4, STX16, LRRC25, NCAM1, CLUL1, PPCDC, IL4, CD14, LILRB4, SF3B4, CTSZ, TFPI, VWC2, TIE1, CPPED1, HNMT, CD93, CD300LF, PLA2G7, TNFRSF21, FLI1, BTN2A1, GUCA2A, SSB, PTPRM, NECTIN2, RSPO3, ITGA5, SEMA4C, PGLYRP1, HGF, LEPR, KDR, IL7R, NECTIN4, PLTP, MESD, DSG3, CRHR1, TCL1B, DNAJA2, APEX1, OPTC, TINAGL1, TBL1X, NTF4, ENTPD2, PARP1, MFAP5, ENTPD5, SELPLG, TPPP3, TNFRSF6B, GCNT1, AGR3, IL18, FGFR2, CBLN4, ICAM2, LRRN1, WNT9A, CD27, SIGLEC10, RAB37, C4BPB, ICOSLG, IKZF2, CXCL11, STXBP3, CPVL, SLAMF6, PTK7, NMNAT1, MYO9B, EFEMP1, PPP3R1, SULT2A1, LHB, FBP1, CLC, MSR1, PAK4, FCRL5, IGSF8, ATP5IF1, SRP14, C19orf12, PTPN1, GSAP, RRM2B, PXN, LTBR, SERPINB6, CCL27, TRIM5, SPINK5, CSF2RA, ENPP5, GOLM2, ANXA3, LILRA5, IL33, DCXR, CXCL12, MMP13, DCTN2, SELE, CC2D1A, HPGDS, TXNDC15, IFNLR1, DKK3, VSIR, DARS1, NFATC3, FCRL6, SLITRK2, EGLN1, GSTA1, BLVRB, CLPP, HEXIM1, CCL22, AZU1, P4HB, PLA2G1B, PLA2G4A, CD1C, HTRA2, GYS1, EPHA10, ARSA, MMP8, ULBP2, PREB, RBP5, IL17C, SNAP23, AK1, CES1, ATG4A, CHAC2, PPME1, AXIN1, CPM, CD276, LSP1, GGT5, PGF, TGM2, INPP1, EDIL3, NPM1, MLN, CRIP2, CXCL10, MFAP3, DCN, AGER, MCFD2, ACAN, FES, CDH6, HS6ST1, PPP1R9B, BIN2, PSME1, F7, SERPINE1, SDC4, TNFRSF13C, LPL, CES2, ENO1, FABP9, IL15, MIF, GRAP2, TMSB10, IL10, SLC39A14, HSP90B1, CCL13, CLEC11A, CSF1, PLAU, SEZ6L, EDA2R, SULT1A1, SLAMF7, CCL2, APOH, CCL17, ZBTB17, NCAM2, CSTB, ATXN10, MASP1, ASGR1, CA13, CNPY2, LTO1, RILP, FURIN, EPO, RTBDN, CD8A, NDUFS6, CCL18, CRELD2, NRP2, RAB6B, NFKBIE, MAPK9, CXCL14, CTSL, CEACAM21, ADM, HPCAL1, CFC1, LILRB1, NTF3, FOSB, ICAM1, CA12, DPP10, DBI, LBP, GP1BA, ITGB7, CALB1, DPY30, MMP9, ICAM3, NPTN, ART3, EPHA2, TBC1D17, CDKN1A, DPP7, ANGPTL4, FKBP1B, ST3GAL1, PRCP, GLOD4, GALNT7, IQGAP2, IDUA, LIFR, ICA1, MAD1L1, RCOR1, HAO1, ERBB4, ARNT, IL6, CRIM1, CDSN, GGH, PCDH17, CNPY4, NCF2, PSPN, RSPO1, B4GALT1, GMPR, WASF1, XG, FCGR2A, CD300E, FABP5, IL34, ADCYAP1R1, STC2, MERTK, GFAP, SPP1, IFNGR1, IL11, VMO1, GAL, SH2D1A, CASP10, CA4, EPHX2, CCN3, LYPD1, CPB1, EDAR, IPCEF1, MAP4K5, SIRPB1, B4GAT1, SERPINB9, NEFL, DLK1, SOD2, MUC16, CA3, CNTN1, NCAN, VTCN1, IRAK4, TXNRD1, PRSS8, ITIH3, WARS1, CLEC4G, AKT1S1, REG4, VAT1, CAPG, ACE2, DKK4, SPARCL1, ING1, PCOLCE, GZMH, CSF3, TNFRSF19, SIRPA, NAMPT, SPINK6, IL36R, ARID4B, GZMA, TNFSF11, SCLY, NFASC, CNTN3, CR2, CTF1, CEACAM8, ANPEP, LY6D, CTSD, ACP5, IMPA1, VEGFD, HYOU1, DDC, FCRLB, CLSPN, GBP2, CCL28, COLEC12, THBD, SIGLEC15, LXN, MSTN, TSHB, KRT5, IL13, SELP, IDS, RELT, CCN4, HSD11B1, LYN, AREG, KRT18, CRIPTO, CTRC, RP2, PBLD, FOXO1, LILRB2, ACAA1, YTHDF3, PPM1A, NOS3, PRDX5, SIGLEC6, MAX, IL1R1, BID, MET, SMPDL3A, CNTN4, MAPT, EIF5A, LY96, SMOC2, CCL26, PDGFRA, IGF2R, USO1, KIR2DL3, FKBP5, CD48, ITGB1BP1, TIMP1, ERBB2, WAS, CEP20, CGA, KLK1, SCG3, FAM3C, LRPAP1, IL12B, SEMA7A, IL13RA1, COMT, EPHB4, HDGF, ANGPT2, IL1A, TSLP, PVR, PILRB, PRSS2, PRDX3, PDGFRB, LGALS9, SOST, HSPB1, HLA-E, IL6ST, MCAM, NCK2, CST7, TCL1A, SLC27A4, ENG, VWA1, DTX3, PTX3, CARHSP1, ICAM4, LCN2, FUT8, REG1B, ADH4, TNFRSF12A, WASF3, TDRKH, RBP2, KLK10, CCL21, TBCB, AGR2, L1CAM, DSG4, SCARB1, CD99L2, FABP1, F9, NTRK3, SLAMF8, DRAXIN, PADI2, TREM2, SH2B3, DIABLO, IGFBPL1, KLRD1, INHBC, MAP2K6, DNER, AXL, ANGPTL1, CD55, ABL1, AOC1, IL5, S100A11, PLXNB2, SPINT1, CHMP1A, CXADR, ENPP2, DNPH1, LY75, F2R, CDC37, REN, VPS53, C2CD2L, PLA2G15, CCL23, CES3, ABHD14B, KEL, MPIG6B, IL16, BTN3A2, TFRC, PDGFA, CD300LG, CD34, CA9, RUVBL1, SORD, WFIKKN2, FABP6, PLXNB3, ITGB6, MB, CDH5, ATP6V1D, NT5C3A, TBC1D23, TARBP2, EIF4EBP1, NUCB2, LRP1, VAMP5, CA1, GUSB, GALNT2, TMPRSS15, IL3RA, MED18, FABP4, NPTXR, PODXL2, MOG, IVD, FAS, STAMBP, FKBP7, CEACAM3, SHMT1, GP6, IL18RAP, AMN, CASP3, CD244, PTPRS, SLC39A5, PRKAB1, BST2, TBC1D5, CLMP, CCL19, PON2, IKBKG, CLEC4C, DPP6, CDH17, GPNMB, PLXNA4, ROBO1, VASN, TNXB, DRG2, CXCL17, EIF4B, DKKL1, PTH1R, DNAJB8, ADGRG2, AGRP, LSM1, FCGR2B, KCNIP4, RGMB, IL17F, GPA33, NPDC1, MPHOSPH8, FUS, GNLY, PPP1R2, ASAH2, CLEC6A, CD83, NBN, FGF2, SEZ6L2, ATP6V1F, IRAG2, BANK1, SEPTIN9, SIRT5, NPY, GFER, CDHR2, PHOSPHO1, DECR1, TNFRSF13B, CD28, CORO1A, KYNU, TCN2, STC1, PTGDS, NDRG1, SNAP29, RANGAP1, SNX9, CPA1, IL4R, CHRDL1, BSG, HEBP1, MNDA, SCARF2, ADAM8, AKT3, XPNPEP2, HSPG2, PLXDC1, PSMD9, NID1, WFIKKN1, TNFRSF4, LGALS8, STK24, CALCA, ADAMTS8, ADA, CDH3, COPE, CA5A, CRKL, CCN2, FASLG, LAIR1, PCSK9, ITGAM, COX5B, ANKRD54, FCN2, LRIG1, TNFRSF10C, CD200, CA2, CLPS, CLEC4D, CD6, TYRO3, SERPINB1, FLT3LG, TMPRSS5, SCARA5, CPE, CX3CL1, CBLIF, CCL4, CPA2, CANT1, TAFA5, PDGFC, SUSD2, CTSS, DCTPP1, IGFBP4, SLC16A1, SCAMP3, EBAG9, QDPR, APOM, GNE, CCT5, ANXA10, SCGB1A1, TREML2, HMOX2, AIFM1, CD22, KRT14, CRNN, SCGB3A2, SAMD9L

Column: 13059_2025_3922_MOESM1_ESM.xlsx-Supplementary_Table_S6K-Unnamed_3
Genes (21): ATP5PO, METAP1, SPOCK1, CDH3, NCAM1, BOC, NXPH1, EGFR, SOD2, SOD1, KDR, PTPN6, ENO1, FLT3, NOTCH1, ANGPTL4, CCL5, ECE1, MSTN, HSPB1, CTSB

Column: 13059_2025_3922_MOESM1_ESM.xlsx-Supplementary_Table_S6L-Unnamed_3
Genes (20): NCAM1, ACY1, CNDP1, ANGPTL4, MMP12, CDH3, ERBB3, FABP1, EGFR, CST3, CTSZ, TNFRSF1A, FSTL3, LAYN, TNFRSF1B, CD59, EFNA4, APOM, MSTN, RELT
